Paper: PMC10559937
Source: Rummagene, which extracts columns of genes from supplementary tables. Genes are given as human symbols even where the study used another organism, and not in the table's order.

Column: mmc1.xlsx-Table_S5-Table_S5_Univariate_COX_Analysis_Results_for_All_Differentially_Expressed_Genes_in_the_TCGA-LUAD_Cohort
Caption: Multimedia component 1
Genes (108): ADAM8, AIM2, ANXA3, BIRC3, CAMK2N1, CAVIN3, CD44, CDA, CDCP1, CDH3, CLDN4, CLTB, COL17A1, COL1A1, COL6A2, COXFA4L3, CST6, CSTB, CTSL, CXCL10, DDIT4, DEPP1, DHRS2, DSP, ERO1A, F3, FAM3C, FXYD5, G0S2, GADD45B, GBP1, HLA-A, HLA-B, HLA-C, HLA-E, HLA-F, HLA-G, HMGA1, HMGA2, IDO1, IER5, IFIT3, IGFBP3, IGFBP7, IL32, ISG15, KLF6, KLK6, KRT16, KRT17, KRT19, KRT6A, KRT6B, KRT81, KRT86, LAMA3, LAMB3, LAMC2, LDHA, LGALS1, LMTK3, LY6D, LY6K, MELTF, MT1X, MT2A, NDRG1, PAEP, PDLIM7, PHLDA1, PHLDA3, PLAAT4, PLAT, PLAU, PRSS22, PRSS23, PRSS8, PSCA, PSMB8, PSMB9, RND3, RPS4Y1, S100A10, S100A11, S100A16, S100A2, S100A8, S100A9, SLC16A3, SLC2A1, SNCG, SPARC, SYT8, TACSTD2, TAP1, TGFBI, TGM2, TIMP2, TINAGL1, TMEM265, TNFRSF12A, TNFSF10, TPM4, TREM1, TXNIP, UPP1, VEGFA, WFDC3
